Paper: PMC13439560
Source: Rummagene, which extracts columns of genes from supplementary tables. Genes are given as human symbols even where the study used another organism, and not in the table's order.

Column: 41467_2026_73131_MOESM3_ESM.xlsx-PBMC_Myeloid_cells-gene
Genes (1316): ABI3, ABRACL, ACAA1, ACADVL, ACTB, ACTG1, ACTN1, ACTR3, ADA, ADA2, ADAM28, ADAM8, ADAR, ADGRE2, ADGRE5, ADIPOR1, ADISSP, ADK, AFF3, AGTRAP, AHNAK, AIF1, AIG1, AKAP13, AKIRIN2, AKR1B1, AKR7A2, ALCAM, ALDH2, ALDOA, ALOX5, ALYREF, AMPD2, ANKRD12, ANKRD13D, ANKRD44, ANP32B, ANXA1, ANXA2, ANXA4, ANXA5, AP1M1, AP1S2, AP2A1, AP2S1, APBB1IP, APEX1, APH1A, APH1B, APIP, APLP2, APOBEC3A, APOBEC3G, APPL1, APRT, ARAP1, ARAP2, AREG, ARF5, ARF6, ARGLU1, ARHGAP15, ARHGAP27, ARHGAP4, ARHGAP45, ARHGAP9, ARHGDIB, ARL4A, ARL4C, ARL5A, ARL6IP4, ARL6IP5, ARPC1A, ARPC1B, ARPC2, ARPC3, ARPC5, ARRB1, ARRB2, ASAH1, ASAP1, ASGR1, ATF4, ATG16L2, ATG3, ATM, ATOX1, ATP1B1, ATP1B3, ATP5F1A, ATP5F1B, ATP5F1C, ATP5MC1, ATP5MC2, ATP5MC3, ATP5MJ, ATP5MK, ATP5PB, ATP6V0B, ATP6V0C, ATP6V1B2, ATP6V1F, ATXN10, B2M, BASP1, BATF3, BAX, BAZ2A, BBLN, BCAP31, BCKDHA, BCL11A, BCL2A1, BEST1, BEX3, BID, BIN1, BIN2, BLVRA, BLVRB, BNIP3L, BRI3, BRK1, BST2, BTF3, BTG1, BTK, BUD23, BZW2, C11orf21, C12orf57, C12orf75, C18orf32, C19orf38, C1QA, C1QB, C1QBP, C1QC, C1orf162, C3AR1, C5AR1, C9orf78, CACNA2D3, CACYBP, CALHM6, CALM2, CALM3, CALML4, CALR, CAMK1, CAP1, CAPG, CAPNS1, CAPZA1, CAPZA2, CAPZB, CARD16, CARD19, CARS2, CASP1, CAT, CAVIN2, CCDC12, CCDC50, CCDC69, CCDC88A, CCL3, CCL4, CCL5, CCM2, CCND3, CCNH, CCNI, CCNL1, CCT2, CCT3, CCT4, CCT5, CCT6A, CCT7, CCT8, CD14, CD151, CD163, CD1C, CD1D, CD1E, CD247, CD300A, CD300C, CD300E, CD300LF, CD302, CD33, CD36, CD37, CD3D, CD3E, CD4, CD44, CD47, CD48, CD52, CD53, CD63, CD68, CD69, CD74, CD79B, CD81, CD83, CD86, CD99, CDA, CDC42, CDC42EP3, CDH23, CDK2AP1, CDK2AP2, CDK5RAP3, CDKN1A, CDKN1C, CDKN2D, CEBPB, CEBPD, CELF2, CEMIP2, CFD, CFP, CHCHD10, CHLSN, CHMP1B, CHMP5, CIITA, CIMAP1B, CIRBP, CITED2, CKB, CKLF, CLEC10A, CLEC12A, CLEC2B, CLEC4A, CLEC4E, CLEC7A, CLIC2, CLNS1A, CLTA, CLU, CMTM6, CNIH1, CNIH4, CNN2, CNPPD1, COL9A2, COMMD8, COPS3, CORO1A, CORO1B, COTL1, COX5A, COX5B, COX6A1, COX6B1, COX6C, COX7A2L, COX7B, COXFA4, CPPED1, CPVL, CRIP1, CRTAP, CSF1R, CSF3R, CSK, CST3, CST7, CSTA, CSTB, CTBS, CTNNBIP1, CTSA, CTSB, CTSC, CTSD, CTSH, CTSL, CTSS, CTSW, CTSZ, CUX1, CX3CR1, CXCL16, CXCR4, CYB5R3, CYBA, CYBB, CYC1, CYFIP2, CYP2S1, CYRIA, CYRIB, CYTH4, CYTIP, DAPK1, DARS1, DBI, DBNL, DCTPP1, DCXR, DDAH2, DDIT4, DDOST, DDX17, DDX24, DDX6, DECR1, DEDD2, DEGS1, DGKZ, DMXL2, DNAJA1, DNAJC15, DNAJC4, DNPH1, DOK2, DPEP2, DPYD, DRAP1, DSTN, DUSP1, DUSP2, DUSP23, DUSP5, DUSP6, DYNC1LI1, EAF2, ECHS1, EEF1A1, EEF1B2, EEF1E1, EEF1G, EEF2, EHBP1L1, EIF2A, EIF2AK4, EIF3D, EIF3E, EIF3F, EIF3H, EIF3I, EIF3K, EIF3L, EIF3M, EIF4A1, EIF4A3, EIF4EBP1, EIF5A, ELMO1, ELOVL1, ELOVL5, EMC7, EML4, EMP3, ENHO, ENO1, EPB41L3, EPC1, EPN1, EPSTI1, ERGIC1, ERGIC3, ERICH1, ERP29, ERP44, ESD, ETFA, ETHE1, ETS1, ETS2, ETV6, EVI2B, EVL, EXOSC5, EZR, F13A1, FABP5, FAM110A, FAM162A, FAM32A, FAM89B, FBL, FBP1, FBXL5, FCER1A, FCER1G, FCGR1A, FCGR2A, FCGR2B, FCGR3A, FCGRT, FCN1, FDFT1, FERMT3, FGD2, FGL2, FGR, FIBP, FKBP1A, FLNA, FLOT1, FLT3, FMNL1, FOS, FOSB, FPR1, FTH1, FTL, FUNDC2, FXYD5, GABARAP, GABARAPL2, GADD45B, GAPDH, GAS6, GBP1, GBP2, GBP4, GCA, GCH1, GDI2, GHITM, GIMAP2, GLIPR1, GLUL, GNAI2, GNAS, GNB2, GNG10, GNG11, GNG2, GNG5, GNLY, GP9, GPAT3, GPBAR1, GPI, GPR183, GPRIN3, GPX1, GPX4, GRINA, GRK2, GRK3, GRK6, GRN, GRSF1, GSN, GSTK1, GSTO1, GSTP1, GTF2A2, GUSB, GZMA, GZMB, GZMH, H2AC6, H2AJ, H2AZ1, H3-3A, H4C3, HACD4, HADH, HADHA, HAGH, HAX1, HBEGF, HCK, HCLS1, HDAC3, HDAC9, HEBP2, HERPUD1, HES4, HEXB, HIF1A, HIGD2A, HINT1, HIP1, HK1, HK3, HLA-DMA, HLA-DMB, HLA-DOA, HLA-DPA1, HLA-DPB1, HLA-DQA1, HLA-DQA2, HLA-DQB1, HLA-DRA, HLA-DRB1, HLA-DRB5, HLA-E, HM13, HMGA1, HMGB1, HMGB2, HMGN1, HMGN2, HMOX1, HNRNPA0, HNRNPA1, HNRNPA2B1, HNRNPC, HNRNPDL, HNRNPF, HNRNPH1, HNRNPU, HRH2, HSBP1, HSP90AA1, HSP90AB1, HSP90B1, HSPA8, HSPB1, HSPD1, HSPE1, ICAM2, ICAM3, ICAM4, ID1, ID2, IER2, IER3, IER5, IFI30, IFI44L, IFI6, IFIT3, IFITM1, IFITM2, IFITM3, IFNAR2, IFNGR2, IGFBP7, IGFLR1, IGSF6, IKZF1, IL13RA1, IL16, IL17RA, IL18, IL1B, IL2RG, IL32, IL7R, ILF2, ILK, IMPA2, IMPDH2, INSIG1, IQGAP1, IRAK3, IRF2, IRF2BP2, IRF7, ISG15, ITGA2B, ITGA4, ITGAL, ITGAM, ITGAX, ITGB1, ITGB2, ITGB7, ITM2B, ITM2C, JAK1, JAML, JDP2, JMJD1C, JPT1, JUN, JUNB, KCNK6, KCTD12, KDM1B, KIF2A, KLF10, KLF2, KLF3, KLF4, KLRD1, LAIR1, LAMTOR1, LAMTOR2, LAMTOR4, LAP3, LAPTM4A, LCP2, LDHA, LDHB, LENG8, LEPROTL1, LFNG, LGALS1, LGALS2, LGALS3, LGALS9, LGMN, LILRA1, LILRA2, LILRA5, LILRB1, LILRB2, LILRB4, LIMD2, LIMS1, LIPA, LMBRD1, LMNA, LMO2, LNPEP, LPCAT2, LPXN, LRP1, LRRC25, LRRFIP1, LRRK2, LSM2, LSM6, LSP1, LST1, LTA4H, LTB, LUC7L3, LY6E, LY86, LY96, LYL1, LYN, LYPD2, LYPLA1, LYSMD2, LYST, LYZ, M6PR, MACF1, MACROH2A1, MAFB, MAP2K3, MAP3K1, MAP3K3, MAP3K7CL, MAP3K8, MAP4K1, MAPKAPK3, MARCKS, MARCKSL1, MAT2A, MAT2B, MAX, MBD2, MCL1, MDH1, MDH2, MEA1, MEF2C, METRNL, MFSD1, MFSD12, MGAT1, MGST1, MGST2, MGST3, MICOS10, MIDN, MIF4GD, MIS18BP1, MLEC, MMADHC, MMP24OS, MNDA, MPC1, MPC2, MPEG1, MPIG6B, MPP1, MPST, MRPL13, MRPL18, MRPL3, MRPL33, MRPL4, MRPS15, MRPS18C, MRPS24, MRPS35, MS4A4A, MS4A6A, MS4A7, MSN, MSR1, MSRB1, MT-ATP6, MT-ATP8, MT-CO2, MT-CO3, MT-ND1, MT-ND2, MT-ND3, MT-ND4, MT2A, MTCH2, MTDH, MTHFD2, MTHFS, MTPN, MTSS1, MTURN, MX1, MX2, MXD3, MYD88, MYDGF, MYH9, MYL12A, MYL12B, MYL6, MYL9, MYO1F, MYO1G, MYO9B, MYOF, MZT2A, MZT2B, NAAA, NACA, NADK, NAIP, NAMPT, NAP1L1, NBDY, NBEAL2, NBPF26, NCF1, NCF2, NCF4, NCOA4, NDRG2, NDUFA10, NDUFA12, NDUFA6, NDUFAB1, NDUFAF3, NDUFB1, NDUFB5, NDUFS2, NDUFS3, NDUFS7, NDUFS8, NDUFV1, NDUFV2, NECAP2, NEURL1, NFKB1, NFKBIA, NFKBIZ, NHP2, NICOL1, NINJ1, NIPSNAP3A, NKG7, NME1, NME2, NOP10, NOPCHAP1, NPC2, NPM1, NR4A1, NR4A2, NREP, NRG1, NRGN, NT5C3A, NUCLEOLIN, NUDT1, NUDT16, NUMB, NUP214, OAS1, OAZ1, OGFR, OGFRL1, OGT, OLA1, OPN3, ORMDL2, OS9, OSGEP, OST4, OSTC, OSTF1, OTULINL, OXA1L, P2RX1, P2RY13, PAG1, PAIP2, PAK1, PAPSS2, PARK7, PARP1, PARP14, PCBD1, PCGF5, PCMT1, PDCD5, PDCD6IP, PDCL3, PDIA3, PDIA6, PDLIM1, PDLIM5, PEA15, PEBP1, PECAM1, PET100, PF4, PF4V1, PFN1, PGAM1, PGD, PGK1, PGRMC1, PHACTR1, PHB1, PHB2, PHF19, PHIP, PHLDA2, PHTF2, PICALM, PID1, PIEZO1, PIK3AP1, PIK3R1, PILRA, PIP4P2, PKIB, PKM, PKN1, PLAAT4, PLAC8, PLAGL2, PLBD1, PLCB2, PLD3, PLD4, PLEC, PLEKHO1, PLIN2, PLP2, PLXDC2, PLXNB2, PMAIP1, PMVK, PNPLA6, POLD4, POMP, PON2, POU2F2, PPA1, PPA2, PPBP, PPDPF, PPHLN1, PPIA, PPIB, PPIF, PPM1G, PPM1N, PPP1CA, PPP1R14A, PPP1R14B, PPP1R15A, PPP2R5C, PRAM1, PRCP, PRDX1, PRDX3, PRDX4, PRDX6, PRELID1, PRF1, PRKAR2B, PRKCD, PRMT1, PRMT2IP, PRPF19, PRR13, PSAP, PSMA1, PSMA4, PSMA5, PSMA6, PSMB1, PSMB6, PSMB8, PSMB9, PSMC4, PSMD4, PSMD8, PSME1, PSME2, PTGER4, PTGES3, PTMA, PTP4A2, PTPN1, PTPN18, PTPN6, PTPRC, PTPRE, PTPRJ, PTRHD1, PYCARD, PYURF, RAB10, RAB11A, RAB24, RAB31, RAB32, RAB5C, RAB7A, RAB8A, RABGAP1L, RAC2, RACK1, RALA, RALB, RAN, RAP1A, RAP1B, RARA, RASA4, RASGRP2, RASSF5, RBM3, RBP7, RBPJ, RBX1, RCSD1, REEP5, REL, RELT, RGS1, RGS10, RGS18, RGS19, RGS2, RHOA, RHOB, RHOC, RHOF, RHOG, RIN3, RIOK3, RNASE2, RNASE6, RNASET2, RNF13, RNF130, RNF141, RNF144B, RNF149, RNF166, RNF19A, RNF213, RNH1, ROMO1, RORA, RPA3, RPL10, RPL10A, RPL11, RPL13A, RPL14, RPL15, RPL17, RPL18, RPL18A, RPL19, RPL21, RPL22, RPL23, RPL23A, RPL26, RPL27A, RPL29, RPL3, RPL30, RPL31, RPL32, RPL35, RPL35A, RPL36A, RPL37A, RPL39, RPL4, RPL5, RPL6, RPL7, RPL7A, RPL8, RPLP0, RPN2, RPS10, RPS11, RPS13, RPS15, RPS16, RPS17, RPS18, RPS19, RPS2, RPS23, RPS24, RPS27, RPS27L, RPS3, RPS3A, RPS4X, RPS4Y1, RPS5, RPS6, RPS7, RPS8, RPSA, RRAS, RSRP1, RSU1, RTF2, RTN1, RTN3, RTN4, RTRAF, RUFY3, RUNX2, RUNX3, RXRA, S100A10, S100A11, S100A12, S100A4, S100A6, S100A8, S100A9, S1PR4, SAMHD1, SAMM50, SAMSN1, SAP18, SARAF, SAT1, SCAND1, SCARB2, SCIMP, SCNM1, SCO2, SCP2, SCPEP1, SDCBP, SDHB, SDHC, SDHD, SEC11A, SEC13, SEC14L1, SECTM1, SELL, SELPLG, SEPTIN6, SEPTIN9, SERBP1, SERF2, SERPINA1, SET, SGK1, SH2B3, SH2D3C, SH3BGRL, SH3BGRL3, SH3BP1, SH3BP2, SHKBP1, SHMT2, SIDT2, SIGLEC10, SKIC8, SKP1, SLC11A1, SLC16A3, SLC25A3, SLC25A37, SLC25A5, SLC25A6, SLC2A3, SLC2A6, SLC31A2, SLC38A1, SLC38A2, SLC44A2, SLC66A3, SLC7A7, SLC8A1, SLFN5, SMCHD1, SMCO4, SMDT1, SNAP23, SNAP29, SNN, SNRNP25, SNRNP70, SNRPA, SNRPC, SNRPD1, SNRPF, SNRPG, SNX10, SNX18, SNX2, SNX3, SNX5, SNX9, SOCS3, SOD1, SOD2, SP110, SPARC, SPATS2L, SPCS1, SPI1, SPINT2, SPN, SPOCK2, SQSTM1, SRI, SRM, SRP72, SRSF2, SRSF3, SRSF5, SRSF9, SSBP4, SSR1, ST13, STAB1, STAT6, STK17B, STMP1, STOML2, STX11, STXBP2, SUB1, SUCLG1, SUMO2, SUPT4H1, SWAP70, SYK, SYNE1, SYNE2, SYNGR2, SYTL1, TADA3, TAF10, TAGLN, TAGLN2, TAMALIN, TBC1D10C, TBC1D8, TBCB, TBXAS1, TCF7L2, TCIRG1, TCTN3, TES, TESC, TGFB1, TGFBI, THEMIS2, THOC7, TIMP1, TKT, TLN1, TMBIM4, TMC6, TMED10, TMEM109, TMEM134, TMEM14C, TMEM176A, TMEM176B, TMEM179B, TMEM259, TMEM273, TMEM59, TMEM9B, TMOD3, TMPO, TMSB10, TMSB4X, TMX1, TNFAIP2, TNFRSF1B, TNFSF10, TNFSF13, TNFSF13B, TNNI2, TOB1, TOMM22, TPI1, TPM3, TPM4, TRABD, TRAPPC5, TREML1, TRMT1, TRMT6, TSC22D3, TSPAN14, TSPAN33, TSPO, TSTD1, TTYH3, TUBA1A, TUBA1B, TUBA1C, TUBA4A, TUBB, TUBB1, TUBB4B, TUFM, TXN, TXN2, TXNIP, TXNL1, TYMP, TYROBP, UBC, UBE2A, UBE2D1, UBE2E2, UBE2J1, UBE2L6, UBL5, UBL7, UBXN1, UBXN11, UCP2, UFC1, UGCG, UNC119, UNC93B1, UPK3A, UPP1, UQCRB, UQCRC2, UQCRH, USP15, UTRN, UVRAG, VAMP5, VAMP8, VASP, VCAN, VCL, VDAC1, VDAC2, VDAC3, VIM, VMA22, VMO1, VMP1, VPS29, VPS35, VSIR, WARS1, WAS, WASF2, WASHC3, WBP2, WDR1, WSB1, XRCC6, YBX1, YBX3, YIF1A, YIF1B, YPEL2, YPEL3, YWHAE, YWHAH, YWHAZ, ZAP70, ZBED11, ZBTB7A, ZDHHC1, ZFAND5, ZFAND6, ZFP36, ZFP36L1, ZNF385A, ZNF703, ZNF706
